Paper: PMC5693604
Source: Rummagene, which extracts columns of genes from supplementary tables. Genes are given as human symbols even where the study used another organism, and not in the table's order.

Column: v1.xml-Table_1-Genename
Genes (16): CHEK2, CLN3, CTSC, CTSH, CTSL, EGFR, ERBB2, IFI30, NT5DC1, RFTN1, RTN4, SCARB1, TEC, TEX264, TNK1, TRMT61A
